Paper: PMC6217067
Source: Rummagene, which extracts columns of genes from supplementary tables. Genes are given as human symbols even where the study used another organism, and not in the table's order.

Column: thnov08p5178.nxml--Unnamed_0
Caption: Table **3**  Mesenchymal/stem cell-specific genes 4, 34 correlated with PDGFRβ in the mesenchymal subtypeENGTHY1MCAMNT5EITGAVKDR
Genes (6): MCAM, THY1, ENG, KDR, ITGAV, NT5E
